Paper: PMC8364289
Gene lists read by software from the paper's tables and supplementary files (Rummagene). Names were converted to human gene symbols, whatever the organism studied; row order is not kept.

Column: medscimonit-27-e932370.nxml--Ensembl_ID; medscimonit-27-e932370.nxml--Gene_name
Caption: Detailed information (including univariates Cox regression P value and HR score) of 146 m6A-related genes that were associated with the overall survival of CRC patientsCAMK2BDRD4CRMP1LRCH4MAP2KIF1ATMCC2IGLON5ANKLE1ART5CPT1CGABRDGSRSTK25LRRC4CDPYSL4PXDC1GPR162RGS11DHX15PCDHB2XPO7XCL1RRNAD1NAT2SUCLG2PLECTAF1CCLCC1ZNF425YTHDC2NR2E1ZC3H12CMMAAERAP1MAGEL2CUX1GRIK5GIGYF1CALB2UBE2HC15orf52ENTPD4TLE6SEMA6CCHD5ENKD1ATP1B2FKBP10CTNNB1AC007743.1VPS37ACOL22A1ADCK5RALGAPA2TMEM240HDAC7SRBD1MGAT3LONRF1EN1NPTX1S1PR3PI4K2BLRRC40RAB7AMOGSSSX2IPAPAF1GLCECLCF1CHPF2SLC10A3DNAJC28AGPSNR3C2ZNF512BSEMA5BTAF6FAM160A1ZNF180HSPA8SURF2SLC12A2ALDOANOS2ZC3H3NFKB1USP33KCNJ8LRRC17VAV2PALMDLOXL4RAB3IL1EHD4ZER1PPP1R32RPS6KA1BCAMNCAPGRHPN1BEND3CCNB1DNAH17PSORS1C1OMA1MSX1CASC5CCDC9LAMA5ZNF335FAM65AUSP48PCDH18FIG4ETNK2DOCK6ARHGAP27FBXW4RNF112ELOVL7PNKDPLD5REEP2FZD7CCDC125SCTSLC9A2GRPANXA9TRIM37PRPHPPARGC1BPKD1MAPKAP1HTRA1TXNL1TROATP8B1BBS7CENPELMTK3SLC41A2UBE2Q1RRS1
Genes (145): KCNJ8, TLE6, XPO7, LRRC17, SEMA5B, DNAH17, LRRC4C, PI4K2B, USP48, CUX1, GRIK5, GABRD, BEND3, CAMK2B, PKD1, NR2E1, DNAJC28, RAB7A, GSR, SCT, CHPF2, RHPN1, CLCC1, GLCE, NPTX1, ZNF425, EN1, ELOVL7, BCAM, NFKB1, NR3C2, USP33, XCL1, GIGYF1, BBS7, UBE2H, ERAP1, ENTPD4, MAP2, PLEC, TAF6, GPR162, TAF1C, MOGS, MGAT3, ENKD1, RNF112, PPARGC1B, SLC9A2, DPYSL4, PSORS1C1, UBE2Q1, SLC41A2, TRIM37, ZC3H3, CTNNB1, LMTK3, ZNF512B, LONRF1, CRMP1, VPS37A, MMAA, ART5, ZNF180, CCDC9, ZNF335, DHX15, PCDH18, RGS11, TMEM240, RALGAPA2, SURF2, COL22A1, ADCK5, METTL25B, ALDOA, NCAPG, OMA1, CHD5, DRD4, TXNL1, SEMA6C, LRRC40, APAF1, LRCH4, RAB3IL1, HDAC7, HTRA1, AGPS, HSPA8, TRO, CCDC125, ARHGAP27, ETNK2, SRBD1, SSX2IP, SUCLG2, PLD5, LAMA5, CLCF1, EHD4, PALMD, ZER1, SLC10A3, PNKD, YTHDC2, IGLON5, NOS2, CCNB1, DOCK6, FBXW4, FZD7, TMCC2, PXDC1, ATP1B2, RPS6KA1, RIPOR1, CCDC9B, CALB2, SAXO4, S1PR3, MAPKAP1, ZC3H12C, NAT2, CPT1C, RRS1, CENPE, REEP2, VAV2, FKBP10, GRP, ANXA9, PCDHB2, KNL1, MAGEL2, FIG4, STK25, ANKLE1, SLC12A2, FHIP1A, ATP8B1, MSX1, KIF1A, LOXL4, PRPH
